Paper: PMC2045681
Gene lists read by software from the paper's tables and supplementary files (Rummagene). Names were converted to human gene symbols, whatever the organism studied; row order is not kept.

Column: 1471-2164-8-264-S6.xls-Chr2-clust1-Unnamed_2
Caption: 5. Complete lists of human EntrezGenes included in these regions were retrieved (Additional file **6**)  Additional file 6Molecular anatomy of weakly expressed regions. Complete lists of genes of weakly expressed regions, overlapping clusters of functional modules genes related to development or function of non-hematopoietic organs  Click here for file
Genes (13): G6PC2, SPC25, CERS6, BBS5, KLHL23, ABCB11, PHOSPHO2, LRP2, NOSTRIN, KLHL41, PPIG, DHRS9, FASTKD1

Column: 1471-2164-8-264-S6.xls-Chr12-Unnamed_2
Genes (22): CCDC59, PTPRQ, KITLG, ZC3H11D, MYF6, CEP290, SLC6A15, PPFIA2, METTL25, MYF5, LRRIQ1, TMTC2, NTS, TMTC3, SYT1, RASSF9, PPP1R12A, TSPAN19, LIN7A, RLIG1, MGAT4C, PAWR

Column: 1471-2164-8-264.nxml--Genesymbol
Caption: involved in heme biosynthesis and erythroid differentiation, or encode erythrocytes antigens (see also Table **2**)  Relevant functional groups of differentially expressed genesCPOXALADALAS2FECHHMBSPPOXURODUROSGATA1TAL1/SCLDARCCD58/LFA-3EPB42ERAFCD36GYPEADRA2AGP5GP6GP9P2RY1PROS1THBS1VWFLDLRAP1TM7SF2SREBF1SREBF2CYB5R3VLDLRALOX12LTC4SPTGS1/COX1TBXAS1LIFALOX5APTIMP1CD93CD40TLR1TLR6ICAM1CCL2FCGR1AC3AR1CD163IFNGR1IFNGR2CSF1RIL6CCR1IL1RNTLR8PLA2G7SELPLGCTSBCTSDRNASE1RNASE6DNASE2TGFaIL3RA
Genes (58): ACKR1, UROD, CYB5R3, TBXAS1, GP5, RNASE6, GP9, P2RY1, LTC4S, GP6, RNASE1, IL6, CD40, CD163, DNASE2, CTSB, TLR1, ALOX12, PLA2G7, CCL2, GYPE, PPOX, TM7SF2, SREBF1, TIMP1, CD93, IFNGR2, AHSP, ALOX5AP, GATA1, HMBS, IL1RN, FCGR1A, PROS1, EPB42, ICAM1, CD36, TLR8, CSF1R, LDLRAP1, ADRA2A, IFNGR1, TLR6, IL3RA, UROS, VLDLR, CCR1, SELPLG, CPOX, THBS1, FECH, LIF, VWF, ALAD, SREBF2, ALAS2, CTSD, C3AR1

Column: 1471-2164-8-264-S3.xls-Silent_genes-Unnamed_30
Caption: genes resulted to be silent in all the considered myeloid cell types (Additional file **3**)  Additional file 3Silent genes during myelopoiesis. Complete list, annotations and functional classification results of silent genes during myelopoiesis  Click here for file
Genes (1338): RAB25, MOCOS, PCDH8, L1TD1, VN1R1, LRAT, GLUD2, UBQLN3, GPR68, TAS2R16, LGR5, TM4SF20, AADAC, TEP1, EDN3, CHRNB4, KIF16B, ADAM12, PALS1, FOXA1, GAS2, TRIM31, TEX12, RGS17, HTR4, MAPK11, CCL17, LRRC19, GRAMD1C, TSPAN8, BRSK2, P2RX3, BCHE, HCN2, GABRB3, CELSR1, WNT4, ETNPPL, PTPRJ, NEFM, GRIA4, GCNT2, PCDHGA8, PTPN14, SLC22A3, FRK, AP1AR, SCN8A, SOX30, GPX5, DRC8, VTN, PCOLCE2, ZIC1, FLG, IQCH, FGA, TWIST1, ANO1, PTPN13, SLITRK3, PIWIL1, ATP4B, NKX2-2, FBXO4, LECT2, GNG12, TRPA1, SP4, ZBTB1, TNNI3K, PCSK1, PTGFR, HAVCR1, FHOD3, CABYR, NTN3, CYP4B1, EXO5, DLX6, EEF1A2, ADH1A, LAMA4, UGT8, SUV39H2, SEMG1, CNTN5, TSGA10, CTAG2, RNF32, CYP4A11, ST18, TCEAL2, MYH2, TEF, DCT, MAGEA4, GAN, TAS2R7, GPR85, ZNF385D, GSG1, CDS1, MYO6, EIF5A2, NELL1, ASPA, DGKB, KLHL5, MUC7, EFNA5, F7, OR2B6, CALCB, RWDD2A, ROR2, KRT84, PGAM2, LGI1, APOB, GABRB1, PHAF1, PBOV1, LRRC49, CYP19A1, ADGRB2, SERPINB5, NR1D2, HAO1, POU6F2, TUSC3, EN1, KRT24, NKX2-1, ASMT, NABP1, FGF20, RGS5, CRCT1, HEY2, USP9Y, ALDH8A1, KCNK13, ARHGAP29, ATG2B, CYSLTR1, ARNT2, SCG5, ABCA6, NAALAD2, SPINK1, GULP1, RPE65, RND3, RLN1, FGG, SYT5, KRT12, POLR1F, NRAP, HS3ST3B1, SLC6A1, SHMT1, SUMO1, RLN2, CFAP44, TNR, KCNH6, VAV2, ZIC4, HTR5A, SDHAF3, BGN, GATA4, IFT22, KLF8, ZNF549, F2RL2, LRTM1, TNP1, PI15, PACRG, DPH5, PROX1, GLS2, BTC, BTG4, MYH3, MBNL3, PRG4, SPATA1, SOX14, GPRASP3, GPR39, NECTIN3, ADAM29, ARL14, GLP2R, CXCL14, CDH19, POF1B, KRT36, LRRC2, IL13RA2, FAP, KNL1, ATP1A3, HGF, PGR, KCNK2, TSHR, NSUN7, ELAVL4, TNN, GRM3, MEP1A, APBB2, ADAM2, COBLL1, TPM3, CDHR5, PDC, POSTN, CATSPERG, OPRK1, BRINP3, TAS2R14, NPY1R, SPAG1, NAV2, MUC16, NUBPL, IKZF3, SPN, MYL1, SERPIND1, TMPRSS3, MMP3, CST6, GHR, HOMER1, MYOZ2, RIMS1, CNTN6, SRPX, SNAP25, SLC6A15, ASTN1, ANGPTL7, ZNF667, NFASC, ADGRL2, MYH6, CAPN9, MKRN3, CSN1S1, GPR88, GAL3ST1, CYP2C9, VCAM1, IL17B, ZNF81, MTNAP1, SLC12A1, KL, OLFML1, RASSF9, PSORS1C1, CPS1, TBX3, PLAT, TTN, CNGA3, SCN7A, SFRP4, DTWD1, PRICKLE3, AMACR, CAMK2B, FKRP, GNRHR, TCF21, MROH9, ATP6V0A4, SCRN3, PPEF1, GABRA4, ZMYM5, ZBTB10, KCNK10, ZNF214, TDRD1, SSPN, IL2, TMEM255A, KCTD3, HSD17B6, AP4E1, CEP152, TRMT44, LRP2, ENAH, IL36RN, GRM8, STXBP6, IL12B, SALL1, RND1, SSTR1, DOT1L, F9, PTPRZ1, SOX3, STEAP4, DCLK1, IFNA5, BLZF1, ANKS1B, SULF1, TEX15, H2BC3, LHCGR, HCRT, CFAP46, SMPX, PTGDR, TLR3, CYP2R1, ATP6V1B1, MGP, PTN, ATP1B4, PRSS16, RTEL1, GFRA1, IL26, KITLG, SCEL, SOX1, KCNV1, GALR2, TRPC1, CDH10, SIRT4, CAMSAP2, CLUL1, IMPG1, ELAC1, CHRNA9, TEK, CSRP3, PGCKA1, LGR4, PTPRS, EDDM3B, FAM135A, EMSY, COL11A1, TMC7, DBF4B, FZD10, HMGCS2, DSC1, C17orf75, BRIP1, TBC1D22B, SH2D3A, TSBP1, TPI1, KCNAB1, RYR3, FBXL8, HOXB9, NEUROG3, DMRT1, MMP10, SLC16A4, ZNF407, GPR63, ART3, ALPI, DIRAS3, SYCP2, SLCO1C1, CYP3A4, UGT2A3, LRP1B, GRIK2, CR2, KLHL4, GLRA1, LRRC31, SCG2, MAGEC3, PAK6, ANKH, SOX2, FERMT1, LATS1, PRRX1, HCRTR2, FOXN2, ZNF180, GRIA1, RGS7, C8G, AANAT, ABCA12, BAIAP2L2, NPPB, CRYBA1, MRPS18C, KRT20, LIN28A, ANKRD53, ZBTB6, EPB41, NRDE2, MAFK, CDK5R2, ELAVL2, TNMD, PPM1E, HOXA2, EIF3F, MC3R, MSX1, OGN, GABRA2, ADAMTS5, H1-4, MORC1, MYBPC1, FSHR, ADCY8, SGCB, ACOXL, RAG1, CHRNA5, ZNF177, CYP39A1, OMD, CCDC198, PDGFRL, FGF14, TGFB2, TNIP3, GRIK1, HOXD3, NEBL, CHML, CLDN1, ISL1, GPR45, FRMPD1, MORC4, TLL2, TAF7L, GAREM1, ZBTB32, CEP97, THPO, MAGEB3, TRPC3, NDUFAF5, XRCC4, DPYS, GRIA2, SCARF1, LUM, NEK1, NEUROG2, SYNPO2L, LRRC3, ZNF112, EPCIP, KLHL23, FBXO22, METTL16, UTF1, TTF2, BBS7, FRMD4A, PRND, GPC3, NF2, CACNA1G, PPY, PRDM16, MFAP5, CDADC1, NAP1L2, GPR6, SORCS3, RIT2, LDB3, NRCAM, NDUFA5, MYRF, PTCH1, MYH8, IFT140, CHN2, TRIM36, HAUS6, ZFP37, EHF, NTS, KIAA0408, ZBED2, TDRKH, NDP, GIPC2, HKDC1, SEC14L3, BHMT2, SLC30A4, POU4F2, TUBGCP5, ABCD2, RASSF8, FAABTP, INSL5, IL10, SLC6A14, GNRH1, ROR1, SOX11, COL1A1, CBLN1, USP53, RBM34, SLITRK2, CABP1, LIFR, POU1F1, RNLS, GCG, ZNF44, PLA2G1B, CDAN1, PAH, POU3F4, RAG2, GPR32, HS3ST3A1, PCDHA9, CLCN5, LRFN3, GPR25, USP2, CFAP43, DIRAS2, LGSN, PRMT8, CFHR5, KCNJ16, CXCL13, GNGT1, ALOX12B, GLRA3, RPH3AL, RFX1, NPPC, CDC14A, HHLA2, FABP6, MYRIP, TIGD6, ZNF286A, TDO2, LRRTM4, GABRP, SPICE1, PIPOX, RS1, TMOD3, GABRA3, ASCL2, APCS, RARRES2, ENTPD2, ZNF682, WNT1, MEIS2, TNC, CLIC3, SRY, CYP2F1, TAC1, CENPQ, ELOVL4, PCDHGB6, PTH2R, EPHA7, FZD7, MDM4, CDKL1, RGN, PGK2, LARGE1, BNC1, CPA1, PCYOX1, IL1RAPL1, MAGEB2, GRB14, LZTS1, DLG2, PAGE1, CNN1, MEOX1, MYBPC2, CCDC102B, SOHLH2, ARHGAP11A, PCDH7, RAI2, ADH7, CLPS, HPCAL4, EDIL3, GNAL, EFEMP1, MMP20, SCN9A, SLC1A1, ANKEF1, ADARB2, WIF1, FOXL1, JPH2, EHHADH, SI, CNGB3, LUZP2, GCM2, GPM6B, TNFSF15, MAP4K3, ZNF623, NUDT13, FOXF1, FAM120C, FOXF2, KDM4D, G6PC1, RORB, ITIH3, SLITRK5, GNG13, GPC5, LRRC17, SLC19A3, MLF1, CAP2, GHRH, CDC50B, KCNB1, CYP26B1, TFAP2A, TXLNG, ZFY, MMP27, ANKRD40CL, NPTXR, OPRM1, RGS13, TEAD3, SLC2A2, PDAP1, NYX, PPP1R3A, LDHAL6B, AGTR1, INSL6, MATN2, CPLX2, PPARGC1A, OR2W1, COL3A1, IMPG2, RAB23, TMEM254, NT5E, SOSTDC1, GC, TSPAN12, SLCO5A1, EPYC, SLC22A1, SPAM1, HOXA6, DUOX1, DCC, ZNF345, CSN2, SERPINB13, ADAMTS1, IFNA2, AKR1D1, KPNA5, ANKRD7, GJC1, RCAN3, ERBB4, ERBB3, CADPS2, GDNF, LPAR4, FGF22, EXOSC1, RIBC2, BCO1, ELK4, ARSJ, UGT2B17, AFM, B3GALT1, ADAMTSL2, CCL11, MYH4, MSANTD2, FETUB, FLRT3, MIA2, CDKN2B, SEC22A, TTYH1, B3GALNT1, MYH7B, ZNF415, CD5L, ELF5, COL4A5, RHCG, OTUD7B, PCK1, SLC17A6, SLC14A1, COMP, MMP1, GTF2A1, BBS10, NHERF2, SLC25A16, LRRTM2, H2BC17, GREM2, IMPACT, COQ8B, ANO2, PRSS12, SGCA, MAOA, SPRR1A, EFNA2, H4C13, CATSPERB, COBL, KCNK15, MSTN, NLGN4Y, PITX2, CLDN3, SEMA6D, MSH4, YIPF4, IGFBP1, TTBK2, PLEKHH3, MGAT4C, TRIM46, PLPP2, CLEC4M, MYF6, CLDN4, CUX2, VIP, UBR4, RAPSN, MRPL20, ZNF157, FZD3, AGMAT, CCN2, PYY, CNIH3, CCDC181, ST8SIA2, NLGN4X, IL3, KDR, DSG1, TTPA, TMEM100, GEMIN8, TRPM3, SNAP91, ADGRG2, JHY, NBEA, CCL8, NR3C2, SERPINC1, NDST3, ZKSCAN5, NEUROD1, SLC38A4, IAPP, ALDH3B2, FOXB1, PNLIPRP1, GJA1, ARHGEF4, MEGF8, GJB3, H2AJ, AKAP4, ZNF471, ECM2, ABI3BP, QSER1, PTH, CDH2, DDX25, SV2C, TAS2R9, MANEA, CLCA4, CDO1, PCP4, CALML5, SERPINA10, CAMTA1, MAGEA11, TMOD2, NMBR, PTPRR, PMP2, DRD1, ZBTB3, CYP7B1, HRC, SNX16, FOXD2, RXFP3, SNTG2, ZNF749, KCNN2, SNAI2, KCNK12, SCGB2A2, GUCY2C, PDE6C, ESM1, SPACA1, ANXA10, DBT, EMX2, ST6GALNAC5, MYT1L, SUPT3H, SLC2A11, VSX1, CCAR2, CDH8, EVI5, MLLT1, CYP24A1, MYL2, PAEP, ANGPTL3, FGF9, NRTN, SYNJ2BP, SLC27A6, ADAMTS20, SLC3A1, MLANA, UNC93A, ANXA9, CNGA1, ST8SIA1, PROCR, PLEKHS1, APOBEC1, SCGB2A1, SLURP1, MS4A12, SLC12A8, TH, TAS2R10, IFNA8, CXCL6, RNF128, AFP, KIF3A, ADAMTSL3, NAT8, NKX3-2, NACA2, SYTL2, CYP3A5, FGF8, DCAF17, SEMA3E, PRKD1, GABRR1, PAGE4, SOX17, INHA, FOXL2, PREX2, GUCA2B, KHDC1, OR10H2, DMD, SLC7A10, UGT2A1, IL4, AGBL3, GABRA6, AKAP5, OR11A1, LEP, H2AC11, SLC25A31, PCYT1A, CARF, CILK1, ZKSCAN8, CYP7A1, CORIN, SLC35F5, GPR87, FEZF2, CFAP68, RALGPS2, DNAH7, ZNF804A, ADGRF5, CSPG4, SPATA6L, RPA4, SMARCA1, LRRC8E, STATH, ADRA1D, SLC5A4, XCL1, GPR22, ZNF257, SLC4A10, ARHGEF12, IL33, CDKL5, BBOX1, SLCO1A2, ABLIM2, GRAMD2B, ZNF80, PLXDC1, DDX4, FCN2, CTAGE1, OLFM1, APOF, MAGI1, SLC18A1, DLX4, ITGBL1, SEMA3A, TNNC1, DNAJC28, PTPRM, BPNT1, BRCA2, H3C11, SHH, OR3A2, SERPINA7, ENPP3, ANOS1, CYP2C8, SCN1A, SIX1, LMO7, SPARCL1, VGLL1, KCND2, OR7A10, GUCY2D, SIX6, MYF5, EPB41L4A, IL20RA, UGT2B4, PALMD, BSN, KRT35, EFNA4, PAPOLG, EYA4, THAP9, RFPL1, IL36G, ANO3, LIPG, POU4F3, TNP2, NOX3, ALDH1A3, ZNF614, CHRNB3, SULT1E1, EPHA5, SIX3, NMRK2, ACADL, FABP3, NR5A2, GFM1, FAM13C, SCNN1G, ZNF343, STMN3, CACNA1E, ADRA1A, KALRN, ASPN, IFT74, INSM1, TRPC5, PMEPA1, ASB4, PRKAA2, RBP4, CEP290, ZNF132, C7, H3C7, DGKE, MMRN2, KERA, PDZRN3, TAS2R13, PTPN21, LY6H, GYS2, MTUS2, NOL10, PPL, INHBE, KCNB2, BMP2, SRPX2, COLEC11, IL17A, SACK1E, GK2, PHF3, ZNF556, MYO1D, ZNF334, MMP28, HOOK1, VIL1, NTN1, DPYSL4, MAG, LINS1, IL9, CCR10, ACTL7B, ABCG5, RNF2, RECK, IL12A, KCNA4, JAG1, DKK2, SCN3A, CNKSR2, TRHDE, PTPRK, EDNRB, SYNC, LARP6, FGF12, SMR3B, NPHP1, EDA, SULT1C2, HAS2, CDKAL1, CYLC2, EPOR, KCNH1, CHM, EWSR1, OAZ3, HES2, DPT, FA2H, PRDM13, PRPS1L1, HOXB8, CA10, H2BC14, PTPRB, SHANK2, ADAM18, HSD17B2, MTMR7, HTR2B, UTY, RAPGEF4, LRIT1, ADRB1, SYT1, RAD52, SPO11, ACE, RIPPLY3, LBX1, F13B, MMP13, CLDN8, KCNIP1, JAK3, CAMK4, NOS3, PLA2G2F, ROS1, CDH12, OSMR, RASL12, ZFP69B, EDNRA, SPATA7, H4C7, MDM2, PHF14, COL4A3, HSD11B2, YAP1, DNASE2B, SLC7A2, PTPRG, SLC4A7, COL15A1, ZNF423, SGCE, COL8A1, ADH1B, CPB2, IL5, CAPN11, LIPF, MAGEA8, SEMG2, TMEM35A, DSC2, HPR, PMCH, GTF2F2, USH2A, BRDT, LDB2, LCOR, DYM, OR1A2, EN2, ZIC3, MAB21L1, H1-5, AICDA, MFAP3L, CRYBA2, SLC34A2, PRLR, PCDH11X, NLGN1, RGS9, ABCA8, USP46, ALB, NPVF, CADPS, DNALI1, GIP, TP73, ZFP2, HIC1, SAMD4A, SCGB1D2, PDE1A, AASS, CDH5, PKD2L2, KRT15, CD160, SHOX2, CCDC70, GPR157, AGBL2, OTC, ANKRD1, EYA2, CLCA2, SCN11A, NR2C2, FOXD3, FAM204A, CCN6, ADIPOQ, HCRTR1, OSR2, ARPC1A, PDE6H, GUCY2F, PRKN, DDX43, SOX9, CALCA, UNC5C, DCN, ZNF304, DNASE1L3, GPR161, MYOT, DRD3, POLR3F, DIO1, CPEB3, HPD, DCAF13, DAZL, DUOX2, SLCO4C1, FSCN2, XCR1, SGCG, FBXO24, SLC26A3, IFNB1, CA3, SIRPG, PODXL, SPTLC3, TNFRSF17, SNX7, PODXL2, NTRK2, GAPDHS, COL14A1, KLHL41, CAPN6, CYP4F11, IL37, TPO, ZNF135, GBX2, NEB, TFAP2B, KCNK1, S100G, SLC9A2, GABRG3, CD8B, DNAI4, DMP1, CNNM1, ARL15, GALR1, GATA6, ZNF287, CCL27, FHL5, NCAM2, MYH1, GRM7, ADGRB3, PLP1, PCDHA2, GRIN2D, ACTA1, RAVER2, CTNNA2, SLC12A5, PAPOLB, ONECUT1, CDH9, FGD2, CCR9, SLC28A2, ANK2, FGF3, TNNT2, NUDC, SLC30A10, TRPM1, DSC3, LILRB5, THNSL1, PRM2, SMAD9, VGLL3, NMUR1, MSLN, NDST4, SH3GL2, INS, ZNF613, AR, CAVIN3, SLC17A2, GRIK4, CHL1, PEX5L, LRP2BP, ACADSB, COL21A1, JPH3, IRGC, KRT37, PLCE1, HNF4G, PCSK5, CYP11A1, NPAS2, MATN3, CDH20, KLRC3, MUSK, AMPD1, TCIM

Column: 1471-2164-8-264-S4.xls-Erythroblasts-Unnamed_2
Caption: proliferating stem cells. The four different myelopoietic precursor cell types were pairwise compared with CD3**4**  Additional file 4Differentially expressed genes. Complete lists and annotations of differentially expressed genes obtained from comparing each precursor cell type with CD34+ stem/progenitor cells  Click here for file
Genes (471): VRK1, LY75, PCYT1B, CD53, GATA1, KEL, PQBP1, UROS, TPGS2, TNS3, GOT1, CENPI, LMAN2, SASH3, DCUN1D1, UXS1, TUBG1, KATNA1, ATP6V1E1, ACLY, AHR, DPYD, CISH, TSPYL5, PECAM1, HPS1, METAP2, CD81, CASD1, GPX7, PGM1, TNFSF9, NR1H2, ABCC1, SLIRP, SLC43A1, AIFM1, ECI1, UBAC1, HPCAL1, FNBP1, INPP5A, GUK1, ELOVL1, SCAPER, KLHL7, TIMP1, PLXNA1, DSE, CHAC1, RAB6B, REPS2, FECH, SELENBP1, VIM, PBX1, TRIM22, GPT, PSMD1, CARS1, RAD51C, NDUFB7, SOX4, PHF11, VAMP2, OSBP2, B2M, BOP1, FDXR, HLA-DMA, IGFBP7, ERMP1, EDEM2, TRNAU1AP, CENPN, DMTN, PLAC8, CLSTN1, PCK2, USP32, RASSF2, CD34, NFKBIA, EVI2B, RHOH, MRPS18A, TFRC, HLA-E, FMO4, ARHGAP45, GMPR, ELOVL6, IFI16, ARPC2, SLC22A5, RFC3, CARHSP1, SLC3A2, GALE, MFSD1, CRHBP, ALAS2, AARS1, RPP30, SLC2A5, ME3, CYLD, WARS1, GDF15, ATF5, FH, MRPL34, MRPL40, CDC42EP4, RAB32, MYH10, BYSL, PTPRE, RAD23A, ART4, SH3BP4, CTSO, BMPR2, DOCK2, GAB2, DDX56, DCLRE1A, PSMB9, SERPING1, RANGAP1, RAP1GAP, MFAP1, ZBTB7A, S100A4, MYD88, RPUSD2, DECR2, CTH, SLC36A1, SLC25A24, PPME1, QPRT, FIRRM, LONP1, STK32B, AP1S1, SLC35F2, RGS19, ACAT1, ACKR1, CIDEB, ARHGAP25, ADCY6, GCHFR, DNMT3A, TRPM4, TAF9, ZNF185, CLPP, FLI1, FBXL5, NDC80, MSRA, RABEP1, TSC22D3, RPP21, RNASET2, DEPTOR, GFUS, KRT13, A4GALT, VAV1, CPA3, PPM1F, BEND5, TCF4, SLC31A1, VBP1, GYPE, PPIH, NDUFS8, COPS3, MXI1, HLA-DMB, HCCS, GUF1, MTO1, TMOD1, NAP1L1, GUCY1A1, MYO5C, SLC6A9, BTRC, KANK2, TARS1, PIK3R5, MED8, BACH2, LST1, ITM2A, FOS, LPCAT1, ZSCAN16, SATB1, NRIP1, HTRA2, DENND1C, DBN1, TMCC1, P2RX1, BCAT1, GART, PLEK2, CBS, SCRN1, MITF, CD302, DNAJC8, CLCN4, SLC10A3, TMEM243, CYFIP1, GLRX5, GLRX2, ALAD, AGFG1, PMP22, GAL, SNX10, HMBS, PHF7, GNPDA1, GFI1B, AGO1, MSN, UBE2J1, GOLM1, MGLL, ST3GAL2, MYO1F, ICAM3, SLC27A5, SREBF1, H3-3B, HAGH, MRPL58, NPL, ENDOG, PSMC4, EPB42, SPRY1, CD93, DGKZ, EBP, PHKB, CD70, FCHSD2, MTHFD2, EXO1, STAT4, WDR18, MRPL22, UCK2, C2CD2, SPTAN1, SPARC, ASAP2, TAL1, CSTF2, GPKOW, CEMIP2, ATP5IF1, TUSC2, CXCR4, BUD31, OAS3, TNFAIP3, NDRG1, TSPAN5, STK17B, METTL13, RUNX1, WIPI1, SLC27A3, SLC25A21, PYCARD, ALG6, PRKAB1, DDN, HCLS1, OAT, SCD, KIF23, MRPS22, CPOX, BACE1, NARF, EAF2, PRKD3, ANGPT1, RCL1, DIAPH2, UCHL1, PSMB5, FMNL1, SNCA, FLT3, EMD, RAP1GAP2, PLCG2, DENND3, RHD, CYB5A, ALCAM, FOXN3, FKTN, PAK1, SLC4A1, LSP1, TAF1B, DUSP6, NLRP3, CA8, CDC27, ARRB2, STX2, CHD3, PBK, CTSW, SQOR, DHX34, AURKA, NAP1L3, DCAF6, BCL11A, RASGRP2, DISC1, UBL3, CTSL, SPTBN1, GRAP2, ATP1B1, ABCB6, MRPL39, ATP7A, DDIT4, FKBPL, TFEC, KIF18A, PDE4B, CLDN10, SLC37A1, PPP2R5B, ADAM28, SEC14L2, ADRM1, MVD, ARHGDIB, AHSP, PPOX, SUN2, TULP3, ACP6, SNX24, PISD, AIF1, FBXO5, MINPP1, ZFYVE21, PIP5K1B, FXN, CPD, LAIR1, VPS37C, PSMB8, ECI2, ALDH2, HLA-DPA1, TRAF5, PTGER2, RFC4, ALDOC, ADAMTS3, SH3TC1, DHCR7, CERK, SPINK2, CD38, GADD45GIP1, TMEM97, ALDH1A1, UROD, TUBB6, PTGER4, RHAG, SPTA1, TSPYL4, NCK2, PRKCH, BIN1, MAD2L1BP, SPTB, KLF7, CCDC92, MBNL2, ADA, BASP1, GALNT12, ASCC2, TFR2, NR2F6, AKT3, CD58, EMC7, TIMM44, SLC39A14, HK1, UBA7, ACSBG1, SCHIP1, DLAT, PIK3CD, HBQ1, TRIB3, SELL, MAN1A1, GALC, ATP8A1, WIPF1, TNFSF4, OAS2, ACAT2, GHITM, TBXAS1, CD36, ZNF200, BCL2L11, MDFIC, ATP10D, SLC2A1, PROM1, UTP11, CSF3R, PRKCB, SERPINB1, VEGFA, GEMIN6, SHMT2, TBPL1, TBC1D1, NSDHL, SGPL1, GDI1, NREP, MEST, SAFB, MAP4K1, ZMIZ1, ORC1, BNIP3, BLVRA, SLC7A11, CLCN3, SLC35D1, AKR1A1, IL6R, EMP2, GMIP, TFDP2, PLEKHO1, FAH

Column: 1471-2164-8-264-S4.xls-Myeloblasts-Unnamed_2
Genes (47): CD1E, MYO5C, DEGS1, S100B, TCF4, ZNF185, SHMT2, STK32B, CD34, ALAS1, TESC, SELL, RNPEP, PHGDH, GPR65, PGK1, HBE1, LIF, TIMP1, CD86, GALE, SPP1, GATM, LPXN, PBX1, BACH2, GNPDA1, BCL11A, TSC22D3, SPARC, DUSP4, SCD, NPR3, CD1A, SPINK2, SIGLEC6, IL17RB, GUCY1A1, PCK2, MTHFD2, CAMK1, SLC16A3, IGFBP2, LRPAP1, MEST, ALOX5AP, ASGR2

Column: 1471-2164-8-264-S4.xls-Monoblasts-Unnamed_2
Genes (387): IL3RA, MAGED1, PAIP1, SCD, IQGAP1, CYP1B1, ITM2A, STAB1, CD101, FGL2, CD86, LSM2, PIP5K1B, IL1RN, FBP1, MPHOSPH6, TFB2M, ATP6V1B2, KIT, SDC2, MAGEH1, EMID1, CPVL, SLC36A1, RPS6KA1, NRP1, CBFA2T3, SOX4, DDX10, GPNMB, CMKLR1, FYN, CD180, ADAP1, ARAP1, IL21R, TGFA, GMIP, HLA-DMB, TIMP1, TCF4, GRINA, ST8SIA4, ANXA5, PLAU, HMOX1, P4HA1, AP1S2, RBPJ, RPP40, CPM, RBFA, TLR6, RNASE1, CLEC4A, FLT3, CYRIA, DSG2, MLC1, SGSH, GNS, FIG4, PROM1, PGAP6, SCHIP1, CCL2, NREP, IFNGR2, HNMT, FBL, C1QA, NPC1, CCR1, WIPI1, ZEB1, EPB41L3, CALHM2, KCTD12, MGAT1, SLC7A11, RNPEP, LRPAP1, NINJ1, ME3, GPR35, ZDHHC7, PLD3, TBL1X, RASAL1, PAK1, GMDS, FUCA1, QSOX1, IGFLR1, TPD52, BEND5, ZNF22, ACP5, MYO1E, ENTPD1, ANPEP, RCN1, MYO5C, TYROBP, CTSH, ETV5, URI1, SLAMF8, NOD2, CST3, DBN1, MGLL, CAPG, SOWAHC, SINHCAF, MCOLN1, PSIP1, SMARCC1, ECM1, HAMP, ADAP2, P2RY13, ICAM1, SORT1, FCGR1A, DENND1A, IDH1, DKC1, CRYGD, IFT57, PLA2G7, CLEC10A, SETD6, TLR1, SPRY1, JADE3, GLB1, CTSL, TAL1, SEMA4A, DNMT3A, GPR183, POR, CSTB, SLC15A3, HSD11B1, OSBPL11, TMEM51, ATP8A1, TTC27, FYB1, ITGAX, CSF2RA, GPR65, ASGR2, IGSF6, CYP27A1, GSDME, RAB27A, GUCY1A1, TSPAN13, PRKCQ, PEA15, SNX11, CTSD, SPINK2, EXTL2, GABPB2, DEPTOR, ADAMDEC1, GRN, MYD88, OTULINL, ATP6AP1, KYNU, CD2, HEXB, C1QB, LILRB4, MAPK13, LYRM4, TIMP2, KCNJ15, SPP1, RHOH, SELPLG, MAP3K6, GALE, SPI1, REXO2, STAC, ADGRA3, ARPC1B, MYB, COLGALT1, RAB20, TRIM37, BCKDHB, SIRPA, TFDP2, FAM216A, MYO1F, NKG7, DNAJC12, QTRT1, BZW2, WSB2, CD34, RCL1, CEP70, CSF1R, TBXAS1, CHD1L, MYH10, TNNT1, RASSF4, SCCPDH, A2M, DCPH1, RASGRP2, GDF11, CSNK1D, BCKDK, OLR1, PGK1, ICA1, BCL11A, PTAFR, MIS18A, MKNK1, CNN2, DEGS1, EPS8, PEBP1, CPA3, NUDT11, NPC2, SMCO4, RCBTB2, ENPP2, PMP22, PCK2, PRKCD, BACH2, EHD4, SHTN1, PKIG, CAMK1, DDX1, EAF2, PILRA, DSE, MS4A6A, RIN2, LGALS8, TGFBI, DOCK4, PTPRO, OGFRL1, ATP6V0A2, SIGLEC9, FCER1G, SLAMF1, CD40, DNMT3B, SH3BP2, SLC31A2, SERPINE2, FLVCR2, RAB31, TSPYL4, GLA, CD1E, RAB38, MITF, CISH, ANGPT1, CLEC5A, AVPI1, CH25H, VSIG4, MYOF, MDN1, GK, NLRP3, PLA2G15, LPXN, TLR8, ACP3, TOM1, WARS1, CTSC, DOK2, IMPDH2, ABR, IL10RB, ADAM10, FCGRT, CD93, NAGA, CCDC170, CRHBP, ATP6V1D, AKR1C3, SLC31A1, TM6SF1, PPT1, PLS1, HCK, CYBB, VPS37C, PAPSS2, ZNF544, KIAA0930, CTSA, SLC67A1, IL6, MEST, NAT10, GGT5, RGL1, TNFSF4, GASK1B, MTMR14, PBX1, B3GALT4, CCT2, TLR2, NPL, ALDH1A1, GPR137B, TRAF5, GNPDA1, WDFY3, SIGLEC7, MARCO, ALDH18A1, SELL, DUSP14, CLEC7A, CLDN10, ARHGEF10L, PSAP, DNASE2, LIPA, PLSCR1, YWHAQ, NAP1L3, NRG1, P2RY6, CTSB, P2RX4, CD163, UNG, LGALS1, GALC, CYRIB, NPR3, IFNGR1, TIGAR, LSP1, CALML4, ADK, VASH1, PTK7, MAN2B1, PYCARD, C3AR1, HSPA6, MS4A4A, ALOX5AP, IL13RA1, PFKM, PITPNM1, ZZZ3, RNASE6, CTSW, PRKCA, SMAD7, PMS1, SQOR, SPTBN1, VEGFA, CYTL1, TSC22D1, HLA-DPA1, POLR3E

Column: 1471-2164-8-264-S4.xls-Megakaryocytes-Unnamed_2
Genes (337): SLC67A1, FOS, GCLC, ALG6, HTR2A, DACT1, HSD17B11, PRPF31, NCKAP1, IL21R, CCDC92, CD34, COL6A3, TIMP1, URI1, EVI2B, CASS4, FYN, PTGIR, KLF6, SLC7A8, NANS, ABHD4, SORT1, SPINK2, FCHSD2, EIF3E, CPVL, DIAPH2, MAD2L1BP, TM7SF2, CTNS, DKK1, SLC10A3, GPNMB, LAMP5, HCLS1, VIM, MPP1, IFT20, RFX5, RNPEP, SPARC, HSD17B12, WFDC1, STXBP2, DHCR7, NUCLEOLIN, SH3BP4, OPN3, ATP6V1E1, GMDS, CDKN2D, EMD, MCUB, SREBF1, SELP, PPT1, GNB5, SLC24A3, TMEM243, ZNF175, PDE8B, SNCA, PSTPIP2, NASP, CYP1B1, GDI1, PAPSS2, PLAC8, ICAM5, GNAZ, THBS1, TMEM45A, CFAP298, RRP1B, ST13, SPAG4, SREBF2, COCH, CTSA, HSBP1, DDX50, EGF, VEGFC, RGS2, QPRT, OSBPL1A, TUBA8, P2RY1, SMARCC1, SLC16A3, FUT8, STIM1, ATP2C1, STK32B, PSRC1, LCP1, SCD, G6PD, EHD3, HPCAL1, EBNA1BP2, RUFY1, FAM111A, CALD1, CPA3, PYCARD, USP16, CUTC, USP18, PARL, STX1A, LRP12, RAB1B, MYD88, HTATSF1, EXOSC9, PMS1, RAB33A, NEO1, ANXA1, BST2, ALDOC, GABRE, NLK, FNBP1, GRAP2, PLPP3, UBL4A, TBXAS1, LIPC, GDF15, EGLN3, PECAM1, DDX28, ADA, ASAP2, TCF4, MSH2, RAB6B, CAMK1, PGM1, NDUFA10, SH3TC2, HLA-DPA1, FRZB, DAG1, EGFL6, DNM3, AHCY, EIF4G3, POLR3E, BCLAF1, AKR1A1, CD53, RAC1, ITFG1, CEBPZ, IMPDH2, LYRM4, PLA2G15, ABCB6, VEGFA, PPARD, LEFTY1, RCN1, ADCY6, MRPS2, CYB5R3, BAMBI, VWF, C1orf116, CD44, TESC, SASH3, POLB, DOCK2, CDHR1, KARS1, GPN1, POLR3C, FYB1, MVD, RHD, CDC42BPB, TM6SF1, RPP40, BCL11A, MYB, SERPINE2, PTGS1, PARD3, LTC4S, GP5, RNF220, TMSB10, RASGRP3, RSL1D1, SNX24, SACS, GJA4, WASF3, VASP, HNRNPC, ITGB5, ADGRA3, RASSF2, RAB27A, LDLRAP1, PRUNE1, CYTL1, HLA-DMA, MAP1B, ATIC, KIAA0513, DGKI, ZFPM2, MYOM1, LTBP1, CCND3, FAM216A, SELL, BNIP3, DMTN, CTR9, LRRC32, CLDN5, ILF2, ACAT1, PRSS23, FBL, NCKIPSD, MICU1, CLCN3, DAB2, GNL3, PF4V1, BZW2, CAV2, TSPAN4, CLCN4, NPC1, OXA1L, TTC27, SLC22A17, RIOX2, KIF2A, ABCC3, IQGAP1, BTK, GP9, EPS15L1, CERK, DNM1L, TMEM40, SPTBN1, RAB38, PPIC, CD302, FHOD1, TNS3, GALNT10, SAMD14, SNRPB2, LY6G6D, PRKCQ, IMPA2, GMPR, CNBP, CCT2, DOK2, CCT6B, CCDC68, TCERG1, PROS1, WIPI1, INPP5A, HEXIM1, BDNF, TRPC6, DGKD, GP6, INF2, ATP6V0A1, APBA2, DEPTOR, CTDSPL, RTN2, PRKCA, LAS1L, LY75, PDLIM7, HPSE, CERS2, PITPNC1, SRP72, DCLRE1A, MAOB, ADRA2A, CD81, IGFBP7, SNX10, MTCP1, VPS37C, SLC37A1, RPF1, MINDY1, ICAM3, PNPLA3, TUBA4B, NKG7, PUS1, ADAM28, PANX1, TRIM22, AGTPBP1, ALOX12, PRP4K, ICAM2, DDX46, UQCRC2, ITGA4, ABLIM3, PIK3CD, CNTRL, ATP6AP1, GTPBP2, METAP2, RSU1, VLDLR, RBM38, FKBP1B, TSPAN14, MYCT1, CD226, CTTN
